Source: Rummagene, which extracts columns of genes from supplementary tables. Genes are given as human symbols even where the study used another organism, and not in the table's order.

Genes (15): APBA2 BNIP3 CDKN2A DAPK1 DKK3 MGMT PAX6 PCDH10 PYCARD RPRM RUNX3 SLC19A3 TIMP3 VAV3 XAF1
Column: MCO2-5-e670.nxml-TABLE_1-Biomarker

Paper: PMC11344282
